Paper: PMC7748153 (part 3 of 6)
Source: Rummagene, which extracts columns of genes from supplementary tables. Genes are given as human symbols even where the study used another organism, and not in the table's order.

Column: pone.0242773.s025.xlsx-jvenn_overlap_data_S6-Exac_Zhang
Caption: and 114 genes were found to be shared by all five shortlists (Fig 2, **S6 Table**)  Jvenn overlap data.This can be found in the supporting excel file.(XLSX)  Click here for additional data file
Genes (987): ABCD1, ABCE1, ABL1, ABLIM1, ACE2, ACIN1, ACSL4, ACTB, ACTL6A, ACTN1, ACTR3, ACTR3B, ACVR1, ACVR2B, ADAM10, ADAMTS2, ADD1, ADD3, ADGRG6, ADRM1, AGAP3, AGFG1, AGPS, AHCY, AHR, AHSA1, AKAP4, ALAS1, ALDH1A2, ANAPC2, ANKFY1, ANKRD46, ANP32A, ANP32B, AP1B1, AP2A1, AP2A2, AP2M1, AP3B1, API5, AQR, ARAP3, ARC, ARCN1, ARFGEF2, ARFGEF3, ARFIP2, ARG2, ARHGAP17, ARHGAP29, ARHGAP6, ARHGEF17, ARHGEF18, ARHGEF3, ARID3A, ARID5B, ARPC2, ARPC3, ARRB1, ARRDC3, ASB7, ATAD5, ATG13, ATG16L1, ATG2A, ATG4B, ATL2, ATP11C, ATP13A1, ATP13A3, ATP2A2, ATP5F1A, ATP5F1B, ATP6V0D1, ATP6V1A, ATP6V1B2, ATP7A, ATXN10, ATXN2L, B4GALT5, BAG6, BAHD1, BANP, BAP1, BAZ1B, BBX, BCAR1, BCAS3, BCL2L11, BCL6, BCL9L, BCORL1, BEND4, BHLHE40, BICRA, BLNK, BMAL1, BMP2, BMS1, BRD2, BRPF3, BRWD3, BZW2, C17orf75, C2CD2L, CACNG7, CACTIN, CAD, CALR, CAMSAP3, CAND1, CAP1, CAPN6, CAPZA2, CARM1, CBFA2T2, CBX1, CBX2, CCDC22, CCNC, CCT2, CCT3, CCT5, CCT6A, CCT7, CCT8, CD72, CDC23, CDC37, CDC40, CDC73, CDKN2AIP, CENPB, CEP57, CFH, CFP, CHAMP1, CHERP, CHMP7, CHRM1, CHTOP, CHUK, CIZ1, CLASRP, CLCN7, CLK1, CLK2, CLK3, CLP1, CLPTM1, CLSPN, CLSTN1, CLTA, CNBP, CNOT1, CNOT10, CNOT9, COBL, COG3, COL4A1, COL5A1, COL6A1, COPA, COPB1, COPG1, COPS3, COPS6, CORO1A, CORO1C, CREB1, CRY2, CS, CSDE1, CSE1L, CSF1R, CSNK2A1, CSNK2A2, CSTF1, CTBP1, CTDNEP1, CTNNA1, CTR9, CUL1, CUL2, CUL9, CYLD, CYTH2, DAB2, DAG1, DAXX, DAZAP1, DCAF10, DCAF15, DCAF6, DCAF8, DCP1A, DCP2, DCUN1D5, DDB1, DDI2, DDX1, DDX21, DDX39B, DDX4, DENND1A, DENND4B, DENND5A, DGCR8, DHX15, DHX40, DHX8, DHX9, DIS3L2, DKC1, DLST, DMTF1, DMXL1, DNAJA2, DNAJB6, DNAJC11, DNAJC7, DNMT1, DNMT3B, DOT1L, DPP8, DPP9, DRG1, DYNC1LI1, E2F1, ECE1, EDC4, EED, EEF1A1, EEF2, EFEMP1, EFTUD2, EGFR, EI24, EIF3B, EIF3D, EIF4A1, EIF4A2, EIF4A3, EIF4B, EIF4G1, ELF3, ELOA, EMC7, EMSY, EPB41L4B, EPS15L1, ERN1, ETF1, ETS2, ETV6, EWSR1, EYA3, EZH2, F2, FAF1, FAF2, FAM120A, FAM120C, FANCB, FASN, FASTKD4, FBRS, FBXL5, FBXO32, FBXO38, FBXO42, FBXO5, FCHO1, FLCN, FNDC3B, FOSL2, FOXK1, FOXO1, FRS2, FST, FTSJ1, FUS, FXR1, FZR1, G3BP1, G3BP2, GAB3, GABPA, GAK, GANAB, GCLC, GDI1, GDI2, GET4, GFPT1, GGT7, GIT1, GJC1, GLI3, GLYR1, GMEB1, GMEB2, GMPS, GNA11, GNAI1, GNL3L, GOLGA2, GOLGA3, GPBP1, GPKOW, GPS1, GRHL1, GRHL2, GRIPAP1, GRK2, GRK5, GSK3A, GSPT1, GTF2IRD1, GTF3C1, GTF3C2, GTPBP1, GTPBP4, GXYLT1, HAT1, HCCS, HDAC2, HDAC5, HDAC9, HDGFL2, HERC4, HEXIM1, HIF1A, HINFP, HIP1, HIRA, HNF1B, HNRNPA1, HNRNPA2B1, HNRNPC, HNRNPD, HNRNPH3, HNRNPK, HNRNPL, HNRNPM, HNRNPUL1, HSP90AB1, HSPA14, HSPA4, HSPA8, HSPD1, HSPH1, HTATSF1, HTT, HYOU1, ICMT, IDH3G, IGF2R, IGSF9, IKBKB, IKZF1, IKZF3, IKZF4, IL10RA, ILF3, INCENP, INF2, INO80, INTS10, INTS2, INTS3, INTS5, INTS8, IP6K2, IPO13, IPO5, IPO8, IPO9, IPPK, IQGAP1, IQSEC1, IREB2, IRF2BP1, ISY1-RAB43, ITCH, ITGA5, ITGAV, JADE2, JADE3, JAG2, JAK1, KANSL3, KAT7, KBTBD6, KCNH3, KCTD3, KDM1A, KDM3A, KDM4A, KHDC4, KIF11, KIF13A, KIF26B, KIF3A, KLF6, KLHDC3, KLHL11, KLHL15, KLHL18, KMT5B, KPNA1, KPNA6, KRT6A, KSR1, LBR, LENG8, LEPR, LGR4, LIN54, LIN9, LMNB1, LMNB2, LMTK1, LONP1, LPCAT4, LRCH1, LRFN4, LRP1, LRP5, LRRC41, LYST, MACROH2A1, MACROH2A2, MALT1, MAML1, MAN1A1, MAP2K1, MAP2K5, MAP2K7, MAP3K1, MAP3K2, MAP3K3, MAP3K4, MAP3K7, MAP7, MAP7D1, MAPK14, MAPK8, MAPK8IP3, MARK2, MAST3, MAZ, MBTPS2, MCL1, MCM5, MCMBP, MCU, MDH1, MDM2, MDM4, MED14, MED15, MED26, MEGF8, MEIOC, MEN1, MEST, METTL14, MFAP1, MFN2, MGAT5, MIER1, MIER2, MINK1, MINPP1, MITF, MKLN1, MKRN1, MLLT1, MLLT6, MORC2, MPP1, MRC1, MSH2, MSL3, MTA1, MTCH1, MTCL2, MTMR12, MTMR3, MTREX, MYH11, MYH9, N4BP2L1, NAA35, NAB2, NAMPT, NAP1L1, NAPA, NCAPG2, NCBP3, NCF1, NCOA5, NCOR2, NCSTN, NDEL1, NDRG3, NDST1, NDUFS2, NEURL4, NFE2L1, NFIL3, NFKB2, NFKBIA, NFKBIZ, NIPSNAP1, NKAP, NKRF, NMT1, NNT, NODAL, NOL4L, NONO, NOTCH1, NOTCH2, NPTN, NR2C1, NR4A1, NR6A1, NRDC, NRF1, NUCLEOLIN, NUDT21, NUP155, NUP188, NUP205, NUP214, NUP54, NUP85, NUP98, NXF1, OGDH, OSBP, OSBPL11, OSGIN2, OTC, OTUD5, OXSR1, P4HA1, PA2G4, PABPC1, PABPC4, PAFAH1B2, PAN2, PARD3, PATL1, PATZ1, PAXIP1, PC, PCBP2, PCIF1, PCNA, PDCD10, PDGFB, PDGFC, PDGFRB, PDIA3, PDPK1, PDXK, PELI2, PELP1, PEX5, PGK1, PHC1, PHEX, PHF13, PHKA2, PI4K2A, PI4KB, PIAS4, PIK3CD, PIP5K1C, PITPNB, PITPNM2, PITPNM3, PJA2, PKD1, PKD2, PKM, PKN2, PKNOX1, PLCL2, PLEKHM1, PLPP3, PLRG1, PLS3, PLXNA1, PLXND1, POFUT1, POLA1, POLD3, POLR1A, POLR2A, POLR2B, PORCN, POU2F2, PPARGC1B, PPM1A, PPM1G, PPP1CA, PPP1CB, PPP1CC, PPP1R8, PPP2CA, PPP3CB, PPP4R1, PPP4R3A, PPP5C, PPP6C, PPP6R1, PPRC1, PRDM10, PRDM11, PRDM16, PRDM4, PREP, PRKACA, PRKAR1A, PRKAR2A, PRKCH, PRKD2, PRMT1, PRMT5, PRPF3, PRPF38A, PRPF4, PRPF40B, PRPF8, PRPS2, PRR14L, PRRC2A, PRRT3, PSAP, PSMA1, PSMC2, PSMC3, PSMC5, PSMC6, PSMD1, PSMD11, PSMD13, PSMD14, PSMD2, PSMD6, PSME3, PSME4, PSPC1, PTBP1, PTBP3, PTK2, PTK2B, PTPA, PTPN12, PTPN14, PTPN2, PTPN6, PTPRF, PTPRM, PYGO2, RAB10, RAB11FIP3, RAB35, RAD23B, RAD54L2, RAE1, RAN, RANBP10, RANBP3, RAP1B, RAPGEF1, RASGRP2, RB1, RBBP4, RBBP5, RBBP7, RBM10, RBM14, RBM15, RBM22, RBM33, RBPJ, RCC2, REPIN1, RFX1, RHOBTB2, RIC1, RIF1, RIPOR1, RND1, RNF144A, RNF17, RNF25, RNF31, RNF40, RNF8, ROCK1, ROR1, RPL15, RPL3, RPL4, RPL5, RPL9, RPS13, RPS3, RPS6KA4, RPTOR, RRM1, RTN4RL2, RUSC1, RXRB, S100PBP, SAFB, SAFB2, SAMD4A, SAMTOR, SAP130, SART1, SART3, SCAF1, SCAF11, SCFD1, SCRIB, SCUBE1, SCUBE3, SEC16A, SEC24C, SEC61A1, SEL1L3, SEMA3F, SENP1, SENP2, SENP3, SEPHS1, SERBP1, SET, SETD1A, SF3A1, SF3B2, SF3B3, SFMBT1, SFMBT2, SGK1, SGSM1, SH2B1, SH3RF3, SHB, SHROOM4, SIK3, SIN3B, SIRT1, SIX1, SLC12A2, SLC16A2, SLC25A25, SLC38A5, SLC40A1, SLC6A14, SLC6A17, SLC6A6, SLC9A1, SMAP1, SMARCA5, SMARCB1, SMARCD1, SMARCD2, SMARCE1, SMC2, SMG5, SMS, SMURF1, SMURF2, SNRK, SNRNP200, SNRNP70, SNW1, SOS2, SOX9, SP1, SP3, SPEG, SPOP, SPRTN, SPRY2, SPRYD3, SPTB, SRC, SRF, SRRT, SRSF1, SRSF3, SRSF4, SS18, SSBP4, SSH1, ST3GAL2, STAG2, STARD7, STAT4, STAT5B, STIM1, STIP1, STK11, STK40, STRN, STRN4, SUFU, SUGP1, SUGT1, SUPT16H, SUPT5H, SUPT6H, SUV39H1, SVEP1, SYCP2, SYMPK, SYVN1, TAB2, TAF3, TAF4B, TAF5, TAF5L, TASOR, TASOR2, TASP1, TBC1D10A, TBC1D10B, TBCEL, TBK1, TBX15, TBX21, TBX22, TCFL5, TCP1, TDRD1, TECPR2, TEK, TET1, TET3, TEX10, TFAP2C, TFAP4, TFDP1, TFDP2, TFEB, TFG, THAP12, TIGAR, TJP1, TLE3, TM9SF2, TMEM131L, TMEM135, TNFAIP3, TNRC18, TOMM70, TOPBP1, TOPORS, TOX4, TP73, TPX2, TRA2B, TRAF6, TRIM28, TRIM41, TRIM71, TRMT5, TRPC4AP, TSKS, TSLIG3B, TSNAX, TTYH3, TUBG1, TUBGCP3, TULP1, TWF2, TXLNA, TXLNG, TYW2, U2AF2, UBA1, UBA2, UBAP2L, UBE2I, UBE2Q1, UBQLN1, UBTF, UFD1, ULK1, UNK, UPF1, USF2, USP1, USP10, USP11, USP19, USP25, USP3, USP42, USP49, USP5, VCP, VDAC1, VIRMA, VPS26B, VPS29, VPS35, VPS37B, WAPL, WARS1, WBP11, WDR1, WDR13, WDR20, WDR33, WDR37, WDR43, WDR45, WDR7, WEE1, WIZ, WWP2, XAB2, XPNPEP1, XPO6, XPOT, XRCC6, XRN2, YAP1, YBX1, YBX2, YME1L1, YTHDF1, YTHDF2, YTHDF3, ZBED4, ZBTB1, ZBTB17, ZBTB2, ZBTB35, ZBTB38, ZBTB44, ZBTB47, ZC3H18, ZC3H3, ZC3H7A, ZC3H7B, ZDHHC8, ZFX, ZFYVE1, ZFYVE28, ZMAT2, ZNF182, ZNF296, ZNF319, ZNF384, ZNF398, ZNF507, ZNF512B, ZNF513, ZNF592, ZNF605, ZNF608, ZNF618, ZNF628, ZNF629, ZNF644, ZNF654, ZNF687, ZNF704, ZNF710, ZNF770, ZNF777, ZNF800, ZNFX1, ZNRF3, ZRANB2, ZRSR2

Column: pone.0242773.s025.xlsx-jvenn_overlap_data_S6-Exac_Duda
Caption: and 114 genes were found to be shared by all five shortlists (Fig 2, **S6 Table**)  Jvenn overlap data.This can be found in the supporting excel file.(XLSX)  Click here for additional data file
Genes (55): ABTB3, ALCAM, ANKRD13C, ANO4, ATN1, CIT, CKAP5, CNOT7, DLG5, ELOVL6, ENAH, EPC1, ESCO1, FAM171A1, FAM199X, FBXO28, HMGCS1, ITSN1, KLHDC10, LARP1, LCORL, OLFM2, OSBPL6, PAIP1, PAPOLA, PDZD8, PITPNC1, PLEKHA6, PPP2R5C, PTPN4, PTPRA, RABEP1, RANBP9, RBM26, SENP5, SESN3, SHOC2, SIAH1, SLAIN1, SLMAP, SNX13, SOS1, SPAG9, SPIN1, SRSF7, SS18L1, TAOK3, TIAL1, TLE1, TMEM108, UBE2W, USP24, WNK1, ZBTB4, ZNF280C

Column: pone.0242773.s025.xlsx-jvenn_overlap_data_S6-Krishnan_SFARI
Caption: and 114 genes were found to be shared by all five shortlists (Fig 2, **S6 Table**)  Jvenn overlap data.This can be found in the supporting excel file.(XLSX)  Click here for additional data file
Genes (61): ACY1, ADA, ADK, AGTR2, AMT, ARHGAP24, ATG7, C12orf57, CHRNB3, CNTN5, CPT2, CTNNA3, DCTN5, DISC1, DNAJC19, DRD3, DUSP22, ELOVL2, ELP4, EN2, ETFB, FABP7, FOLH1, HTR2A, HTR7, IL17A, ITGB7, KCNJ12, LAMA1, NLGN4Y, NUDCD2, P4HA2, PAX6, PCDH11X, PCDHA1, PCDHA11, PCDHA12, PCDHA13, PCDHA2, PCDHA3, PCDHA5, PCDHA6, PCDHA7, PCDHA9, PCDHAC1, PEX7, POLA2, PRUNE2, PVALB, RAB39B, RNF135, SCN7A, SHOX, SLC33A1, SLC38A10, SNX14, TBC1D31, TECTA, TMEM231, TRPM1, VASH1

Column: pone.0242773.s025.xlsx-jvenn_overlap_data_S6-Krishnan_Zhang
Caption: and 114 genes were found to be shared by all five shortlists (Fig 2, **S6 Table**)  Jvenn overlap data.This can be found in the supporting excel file.(XLSX)  Click here for additional data file
Genes (632): AASDH, ABCB1, ABCC8, ABCC9, ABCD2, ABCG4, ABI3BP, ABITRAM, ABRAXAS1, ACAA1, ACAD9, ACAT1, ACO1, ACOX1, ACTR5, ADAM11, ADAM7, ADAMTS3, ADRB1, AEBP1, AFG3L2, AHNAK, AIRIM, AKAP7, ALAD, ALDH1B1, ALDH3A2, ALG10, ALG8, ALKBH1, ANAPC1, ANAPC4, ANG, APCS, APEX2, APLP1, APOM, AQP3, ARHGAP25, ARHGEF4, ARMC10, ARMH3, ARV1, ASCC2, ATF7IP2, ATP5MC2, ATP6V1G2, B3GALT4, BAIAP3, BCL2L13, BCL7A, BDH1, BEND5, BET1L, BEX1, BLM, BORA, BRAP, BYSL, C19orf44, C1R, C1orf21, C7orf25, CA4, CA7, CABP5, CABYR, CACNB3, CALHM2, CALM1, CALM3, CALY, CAP2, CARS2, CCDC127, CCDC25, CCDC51, CCDC9, CCKBR, CCNA1, CD200, CDH7, CDK5RAP1, CFAP298, CHCHD4, CHGA, CHRD, CHRDL1, CHRNA9, CINP, CIRSR, CLCC1, COA7, COA8, COG4, COL4A2, COL8A1, COLEC10, COMMD5, COPZ1, COQ3, COQ6, COQ8A, COX15, CPNE6, CPSF2, CRHR1, CRYM, CSTF2, CTC1, CTPS1, CWF19L1, CYP26A1, CYP2C8, CZIB, DARS2, DBP, DBR1, DCAF17, DCLRE1B, DDB2, DDX19A, DDX20, DDX25, DDX27, DDX28, DDX52, DDX56, DEFB1, DENND10, DEPP1, DHODH, DHX32, DHX33, DHX35, DIRAS2, DLK2, DLL1, DNA2, DNAAF5, DNAH7, DNAJA3, DNAJC1, DNASE2, DNPEP, DOC2A, DOK5, DPH2, DPY19L2, DTNB, DTWD1, DUS4L, DYNC1I1, DYNC2I2, EGR4, EIF2B3, ELAC2, ELP3, EMC1, EMILIN1, EML2, EMX1, EOGT, EPHA8, ERI2, ERICH3, ERLIN2, ESRP2, EXOSC2, EXOSC7, F11R, FAIM2, FAM184A, FBLN2, FBXL14, FBXO22, FBXO6, FECH, FERRY3, FEV, FEZ1, FGF5, FKBP9, FOXF2, FRAS1, FRRS1L, FSD1, FZD10, GART, GATB, GATD3, GDAP1L1, GEMIN4, GEMIN5, GGCX, GGT5, GLE1, GLRB, GLS2, GMPPA, GMPR, GNAZ, GNB5, GNG3, GOLGB1, GPR12, GPR135, GPR137C, GPR17, GPR6, GPR68, GPRC5C, GREB1L, GRP, GRWD1, GTF2H4, GTF2IRD2, GTF3C3, GTF3C5, GUCY1B1, GUF1, HABP4, HAGH, HAO1, HAS1, HDHD3, HDIP1, HEBP1, HEMK2, HEY1, HPS3, HRH3, HRK, HSPBAP1, HSPG2, HTR1F, HTR2C, HTR5A, ICAM2, ICAM5, IDE, IFIH1, IFT56, IGF1R, IGFBP6, IL13RA2, IL1RN, INSM1, INTS9, IPO4, IQCB1, ITFG2, ITPKA, IVD, JDP2, KAZN, KCNA1, KCNA3, KCNA5, KCNAB2, KCNF1, KCNJ4, KCNJ6, KCNK6, KCNS1, KIAA0586, KIF17, KITLG, KLHDC4, KLHL12, KLHL14, KLHL27, KLHL35, KLHL4, KRAS, KRI1, KRT35, L3MBTL2, LARS1, LARS2, LAS1L, LDAF1, LIAT1, LLGL2, LMAN2L, LONP2, LRP4, LRRC3B, LSG1, LTV1, LYAR, LYSMD3, MAPK10, MAPK11, MAPRE3, MAPT, MARS2, MATN2, MCHR1, MED20, MEGF6, MEOX2, METTL13, METTL25B, METTL2A, METTL8, MFSD8, MIIP, MIMS1, MIPEP, MIS18A, MMD, MMP17, MMP24, MPP2, MRE11, MRPS14, MSLN, MTCL1, MTERF4, MTFMT, MTG1, MTPAP, MTRR, MYBBP1A, MYCN, MYL4, MYO1C, NAT10, NBAS, NCAPD2, NDOR1, NDRG4, NEUROG2, NIP7, NIT1, NLRX1, NMBR, NMD3, NME5, NMRAL1, NOB1, NOL9, NOP14, NOP2, NOP58, NOPCHAP1, NPY1R, NPY2R, NR4A3, NRIP2, NRN1, NRSN2, NSG2, NTF3, NTSR1, NUB1, NUDCD1, NUDT18, NUP160, NUP210, NUP88, NVL, OCA2, OCIAD2, OGFOD1, OGFOD2, ONECUT2, OPRK1, OPRPN, ORM1, OXSM, P3H1, PALM, PAPPA2, PARD6B, PARN, PCDHB11, PCDHB3, PCDHB4, PCID2, PCK2, PCP4, PDC, PDCD11, PDCD2L, PDCD6IP, PDLIM1, PDSS1, PDSS2, PDYN, PENK, PERP, PFAS, PGM3, PGR, PHLDB1, PHLPP1, PHYHIP, PI15, PIGG, PIGN, PIGO, PKMYT1, PKP3, PLA2G4B, PLCL1, PLCXD1, PLPP6, PLPPR1, PM20D2, PML, POLR1B, POLR1C, POLR1F, POLR1G, POP1, PPAN, PPFIA4, PPP1R1A, PPP3R1, PRKAR1B, PRKCZ, PRMT3, PRORP, PRRT1, PRSS22, PSRC1, PTCH2, PTCRA, PTH2R, PTPRN, PUM3, PUS7, PWP2, QTRT2, RAB33A, RAB3A, RAB9B, RABEPK, RAD50, RAD51AP1, RAD54B, RAI2, RAPGEFL1, RARS2, RASL10A, RASL11B, RBM28, RBMS2, RBP4, RDH13, RGS4, RHOF, RINT1, RMND1, RNASE4, RNASEL, RNF14, RNF169, RPF2, RPL7L1, RPUSD2, RRP1, RRS1, RS1, RSPO3, RUFY1, RWDD2B, SCG2, SCG5, SCN4B, SCO1, SEC22C, SEC23B, SEC23IP, SEC31A, SELPLG, SERINC5, SH3BP1, SH3GL2, SIDT2, SIL1, SIX3, SLC14A2, SLC16A5, SLC17A5, SLC22A13, SLC22A17, SLC22A2, SLC25A51, SLC26A4, SLC35B3, SLC35E1, SLC38A9, SLC39A3, SLC4A3, SLC60A1, SLCO1A2, SLCO5A1, SLITRK2, SLX9, SMARCAL1, SMPDL3B, SMUG1, SNAP29, SNCB, SNRNP35, SNUPN, SOX10, SOX4, SPAG6, SPCS3, SPINT1, SPOCK1, SPON1, SPOUT1, SRBD1, SST, ST8SIA5, STAB1, STAM2, STAP2, STC1, STMN3, STN1, STUM, SURF6, SV2A, SYNGR3, SYNJ2, SYP, SYT12, SYT5, SYT6, SYTL1, TAFA5, TARS2, TCHP, TCTN3, TDP1, TEAD4, TEX261, TFB2M, THADA, THUMPD3, THY1, TIGD2, TIGD3, TIMM29, TIMM9, TMEM163, TMEM186, TMEM59, TMEM59L, TMEM87B, TMTC3, TNFSF10, TOE1, TP53RK, TPPP, TPST2, TRAIP, TRAP1, TRH, TRIT1, TRMT6, TRMT61A, TRMT9B, TRMU, TRNT1, TSEN2, TSFM, TSHB, TSPYL2, TSR1, TTC21B, TTC27, TTC4, TTC9, TUBB4A, TWSG1, TYRO3, TYW1, UBFD1, UEVLD, UGGT1, UMPS, UNC93B1, UQCC4, URB2, USO1, USP30, UTP20, UTP4, UTY, VILL, VPS8, VSNL1, VXN, WDR11, WDR12, WDR3, WDR36, WDR4, WDR46, WDR55, WDR73, WDR74, WDR76, WDR77, WRN, XPNPEP3, ZBTB3, ZC3H8, ZC3HC1, ZCCHC9, ZDHHC16, ZFR2, ZHX3, ZMYM1, ZNF185, ZNF226, ZNF287, ZNF365, ZNF471, ZNF667, ZNF7, ZNF821, ZPR1, ZW10, ZXDC

Column: pone.0242773.s025.xlsx-jvenn_overlap_data_S6-Krishnan_Duda
Caption: and 114 genes were found to be shared by all five shortlists (Fig 2, **S6 Table**)  Jvenn overlap data.This can be found in the supporting excel file.(XLSX)  Click here for additional data file
Genes (67): ACSL6, ADCY8, ADCYAP1, ANKRD6, ATAT1, ATP1A2, ATP8A2, BAALC, BASP1, BEND6, CACNG4, CEP83, CNTNAP1, CRTAC1, CSPG5, DIO2, DTNA, DZIP1, EDIL3, EEF2K, EFNB3, FAM13C, GABBR1, GNG4, GNPTAB, GPC5, GPR176, GRIN3A, ID4, IGSF21, KCNIP1, KIAA1549L, LYPD1, MCF2, NALF1, NCAM2, NDP, NEBL, NKAIN2, NRIP3, OLIG2, PCDH11Y, PHYHIPL, PNMA2, POU3F3, PRRT2, PSD2, PTN, RAP2A, RPS6KA6, SCG3, SHISAL1, SMC6, STXBP6, SYNDIG1, TMCC1, TMEFF2, TMEM35A, TMOD2, TRPC3, TRPM3, TSHZ2, VAT1L, VSTM2A, ZDHHC2, ZIC1, ZNRF1

Column: pone.0242773.s025.xlsx-jvenn_overlap_data_S6-SFARI_Zhang
Caption: and 114 genes were found to be shared by all five shortlists (Fig 2, **S6 Table**)  Jvenn overlap data.This can be found in the supporting excel file.(XLSX)  Click here for additional data file
Genes (136): ABAT, ADAMTS18, ADCY3, ADORA2A, ADORA3, ADSL, AGBL4, ALDH1A3, ALG6, ANXA1, AP1S2, APH1A, APP, ARHGAP15, ARX, ATP10A, AZGP1, BBS4, BCL2, CACNA1H, CAPN12, CAPRIN1, CC2D1A, CCDC88C, CD276, CNR2, CRHR2, CUL7, CX3CR1, DDX11, DEAF1, DIP2A, DIPK2A, DNM1L, DOCK10, DPP4, DPYD, DVL1, EFR3A, EGR2, EIF4EBP2, EPHA6, EPHB6, EXOC6, F13A1, FABP3, FAM47A, FAT1, FRK, GADD45B, GIGYF1, H2AZ1, HIVEP3, HNRNPH2, HYDIN, IL16, IL17RA, INPP1, ITGA4, KATNAL2, KCNJ2, KCNT1, KCTD13, KIF13B, KLF16, KPTN, LAMB1, LAMC3, LAT, LEP, LIN7B, LPL, LRBA, LRFN2, LRP2BP, LRPPRC, LZTR1, MBD4, MCPH1, MTF1, MTHFR, MTOR, MYO1A, MYO5C, MYOZ1, NAALADL2, NUP133, OPRM1, OXTR, PAK2, PCCA, PER1, PHRF1, PIK3CG, PIK3R2, PINX1, PLAUR, PLCD1, PLN, POMGNT1, PPFIA1, PPM1D, PPP1R3F, PTGS2, PXDN, RAB11FIP5, RAB43, RAC1, SETDB2, SGSM3, SLC22A3, SLC25A12, SLC45A1, SNRPN, SNTG2, SNX19, SOD1, SYNCRIP, TAF1C, TBC1D5, TGM3, TM4SF20, TOMM20, TOP3B, TRAPPC9, TYR, UBE3B, UBR7, UCN3, UPF3B, UTRN, VPS13B, XPC, ZNF18, ZNF8, ZSWIM5

Column: pone.0242773.s025.xlsx-jvenn_overlap_data_S6-SFARI_Duda
Caption: and 114 genes were found to be shared by all five shortlists (Fig 2, **S6 Table**)  Jvenn overlap data.This can be found in the supporting excel file.(XLSX)  Click here for additional data file
Genes (7): CD99L2, CDH22, CELF6, GOLM2, MIB1, STYK1, UNC80

Column: pone.0242773.s025.xlsx-jvenn_overlap_data_S6-Zhang_Duda
Caption: and 114 genes were found to be shared by all five shortlists (Fig 2, **S6 Table**)  Jvenn overlap data.This can be found in the supporting excel file.(XLSX)  Click here for additional data file
Genes (456): ABCA5, ABCC5, ABL2, ABLIM3, ACAP3, AFDN, AGRN, AGTPBP1, AKAP11, ALKBH8, ALS2, ANGEL2, ANKRD10, ANKRD26, ANKRD50, AP1AR, AP3M2, APPL1, ARAP2, ARHGAP39, ARMCX5, ASPHD2, ASXL1, ATCAY, ATG2B, ATXN7L3B, AVL9, AXIN2, BAG4, BAHCC1, BCLAF1, BDP1, BLTP1, BRD3, BRD8, BRINP2, BTBD10, BTBD7, BTBD9, C1QL3, C1QTNF4, CALN1, CAMK2D, CASD1, CASTOR2, CBFA2T3, CBL, CBLB, CBX4, CCDC112, CCNG2, CCNI, CCNL2, CCNY, CCP110, CDC27, CDC42EP3, CDK5R2, CDKL1, CEP104, CEP120, CEP170, CEP70, CHST15, CLIP1, CLIP4, CLK4, CLVS1, CNIH2, CNOT6, CNRIP1, CNST, COCH, CPNE5, CPT1C, CREG2, CSPP1, CSTF2T, CYP4X1, DCLK3, DDHD2, DDX17, DDX50, DENND4A, DGKE, DHX57, DISP2, DNAJB5, DNAJC5, DOC2B, DOK4, DOP1B, DUSP4, DUSP7, DZANK1, DZIP3, EDEM3, EEIG2, EFR3B, EIF5B, ELFN2, EML5, ENPP5, EPHX4, EPM2AIP1, EZH1, FAM117B, FAM13A, FAM168B, FAM171B, FAM222B, FAM234B, FAM81A, FAM8A1, FAXC, FBXL3, FBXO45, FEM1B, FEM1C, FGD4, FOXK2, FZD3, G2E3, GALNT9, GALNTL6, GCC2, GDAP1, GDPD1, GFOD1, GGA3, GLCCI1, GLCE, GNG2, GOLGA4, GOPC, GPCPD1, GPR155, GPR158, GPRASP3, GPRIN1, HACE1, HECA, HERC3, HES5, HIPK3, HOMER2, HOOK1, HS2ST1, HS3ST4, HS6ST2, ICA1L, ILDR2, IRF2BP2, IRGQ, ISLR2, ITSN2, JMY, KBTBD11, KBTBD7, KCNC2, KCNIP3, KCNMB4, KCNT2, KCTD4, KIAA0513, KIAA0753, KIDINS220, KIF21A, KIF3B, KIF5B, KLF9, KLHL24, KLHL28, KLHL8, KMT2A, KPNA3, KRIT1, LANCL2, LCLAT1, LCOR, LHFPL4, LIN7A, LIN7C, LMO7, LPCAT1, LPIN2, LRATD1, LRRTM3, LRTM2, LSM11, LTN1, LUC7L2, MADD, MAFG, MAGEE1, MAP4K3, MAP9, MAST4, MBLAC2, MCTP1, MED23, MEGF9, MFHAS1, MFSD6, MIA3, MIGA1, MINDY2, MLLT11, MN1, MPHOSPH8, MPHOSPH9, MPP3, MSL2, MTPN, MYO1B, MYSM1, NALCN, NANOS1, NBEAL1, NDFIP2, NECAB1, NECAB2, NEK1, NEK4, NETO2, NEURL1B, NFYB, NHLRC1, NIN, NISCH, NLN, NMT2, NOCT, NRARP, NRG3, NT5DC3, NTM, NWD2, OGA, OGFRL1, OPRL1, ORAI2, OSBPL1A, PABPN1, PANK3, PARG, PCDH20, PCDHB16, PCM1, PCMTD1, PCMTD2, PDE4DIP, PDE7A, PDIK1L, PDP1, PELI1, PFKP, PGM2L1, PHF14, PISD, PLAA, PLCXD2, PLEKHA1, PLPPR3, PNMA1, PNMA8B, PNPLA8, POU6F1, PPIP5K1, PPM1K, PPM1L, PPP1R12B, PPP1R21, PRDM8, PRKAA2, PRKAB2, PRKACB, PRP4K, PRRC2C, PRRG3, PTPN3, PTPN5, PTPRE, PWWP2A, QTMAN, R3HDM1, RAB11FIP2, RAB22A, RAB3C, RAB3GAP1, RABGAP1L, RANBP6, RASA2, RASGEF1A, RASGEF1C, RBFOX3, RBM24, RBSN, RC3H1, RGS8, RIOK1, RIOK3, RIPOR2, RNF112, RNF150, RNF152, RNF214, RNF44, RNGTT, RO60, RPS6KC1, RPS6KL1, RTL5, RTL6, RTN4, RUFY2, SACS, SAMD12, SAMD8, SBF2, SBK1, SCMH1, SCYL3, SEC14L1, SECISBP2L, SEMA3E, SEMA6B, SETX, SFXN3, SGSM2, SH2D5, SH3BP5, SHISA6, SHISA7, SHISA9, SHPRH, SIDT1, SLC16A14, SLC25A16, SLC25A22, SLC25A23, SLC2A3, SLC35E2B, SLC35F3, SLC36A4, SLC5A3, SLC7A14, SLC7A6, SLC7A8, SLC8A3, SLF2, SLK, SMG7, SNAPC3, SNX16, SNX32, SORCS2, SORL1, SOWAHA, SPATA7, SPHKAP, SPIRE1, SRGAP2, SRPK1, SRRM2, SRRM3, SRSF5, STIM2, STK32C, STRN3, STX16, STX6, SVOP, SYBU, SYNJ2BP, SYT16, SYT7, TACC1, TAF15, TBC1D14, TBC1D24, TBCK, TCAF1, TEF, TGFBRAP1, TLCD4, TMED8, TMEM130, TMEM150C, TMEM161B, TMEM170B, TMEM245, TMEM8B, TMF1, TNPO3, TOGARAM1, TPR, TRA2A, TRAK1, TRAM1L1, TRANK1, TRIM44, TRIP11, TRPC1, TSC22D2, TSPYL1, TSPYL4, TSPYL5, TTC14, TTC3, UBE2QL1, UBE4B, UBQLN2, UBR1, UBTD2, UBXN2B, UHMK1, UNC13B, UNC13C, UNC5D, USP31, USP46, VEZT, VPS13A, VPS37A, WDR17, WDR82, WIPF3, WNK2, YPEL1, ZBTB11, ZBTB43, ZBTB6, ZC3H6, ZC4H2, ZDBF2, ZDHHC21, ZDHHC23, ZFAND5, ZFP1, ZFP2, ZFP30, ZFP62, ZKSCAN1, ZMYM5, ZNF148, ZNF160, ZNF180, ZNF248, ZNF25, ZNF260, ZNF322, ZNF329, ZNF451, ZNF616, ZNF624

Column: pone.0242773.s025.xlsx-jvenn_overlap_data_S6-Exac_Krishnan_SFARI
Caption: and 114 genes were found to be shared by all five shortlists (Fig 2, **S6 Table**)  Jvenn overlap data.This can be found in the supporting excel file.(XLSX)  Click here for additional data file
Genes (16): ACHE, AGAP2, BRINP1, CACNA1E, CHRM3, EBF3, FGFR2, GRID2, KMT2A, LRP2, MEGF10, NLGN4X, NR1D1, NRG1, NTRK2, SLC30A5

Column: pone.0242773.s025.xlsx-jvenn_overlap_data_S6-Exac_Krishnan_Zhang
Caption: and 114 genes were found to be shared by all five shortlists (Fig 2, **S6 Table**)  Jvenn overlap data.This can be found in the supporting excel file.(XLSX)  Click here for additional data file
Genes (131): ABCB7, ABCF2, ABR, ACACA, ACTN2, ADARB2, ADGRL1, AIFM1, AKT3, AMOT, ANAPC7, ANK1, ARHGEF11, ARNT, ATAD2, ATP2B3, CA11, CABP1, CADM3, CADM4, CAMK2G, CAMKV, CCND2, CCNYL1, CDC16, CEPT1, COPB2, CORO2B, CRMP1, CUL4A, CX3CL1, CYP46A1, DACH1, DCC, DLC1, DNM1, DSCAML1, DTX3, EFHC2, ERLIN1, EYA1, FAT4, FBL, FBXW7, FHOD3, FSTL4, FTSJ3, GCN1, GNAL, GNAQ, HEATR1, HIC2, HTR1A, IGBP1, INTS7, IPO11, ITGB8, IWS1, KCTD16, KIF3C, LARGE1, LEF1, LTBP4, MAK16, MAMLD1, MAP1A, MAP2K4, MAPK8IP1, MLH1, MRC2, MYO18A, NCAPD3, NCBP1, NCDN, NCKAP1L, NLK, NOAZFP, NOL6, NR5A2, NSUN2, ODF2, PDE7B, PDGFRA, PDZD2, PLPPR5, PPAT, PPIE, PPP3CA, PRKCE, PRKG1, PTHLH, PTPRK, RAB14, RAP1GAP, RARB, RASGRF1, RCL1, RUNDC3A, RUNX2, RUVBL1, SCHIP1, SEMA3A, SEMA4C, SHFL, SKP2, SLC30A10, SLC30A4, SMAD7, SMU1, ST18, SULT4A1, SYK, SYNPO, TBC1D22A, TFAP2D, TGFB2, TOR1B, TRIM3, TRIP13, TRPS1, UCK2, UTP14A, UTP15, VPS50, WDR5, WDR70, XPO4, XPO5, YIPF5, ZFHX4, ZNF536

Column: pone.0242773.s025.xlsx-jvenn_overlap_data_S6-Exac_Krishnan_Duda
Caption: and 114 genes were found to be shared by all five shortlists (Fig 2, **S6 Table**)  Jvenn overlap data.This can be found in the supporting excel file.(XLSX)  Click here for additional data file
Genes (41): ADAM23, ADCY2, ASIC2, CACNG2, CDH2, CDH4, CPEB1, CTIF, DPYSL5, EMX2, ESRRG, FMN2, GABRA2, GRIA4, IQSEC3, KCNN2, LRP1B, LRP6, LSAMP, MAGI1, MAGI3, MTSS1, MTSS2, NETO1, NPAS3, PCYT1B, PPARGC1A, PTPRO, QKI, REEP1, SEC61A2, SEMA6D, SHC3, SLC1A6, SLC24A3, SOX6, TRIB2, TSPAN5, TTYH1, TULP4, ZNF423

Column: pone.0242773.s025.xlsx-jvenn_overlap_data_S6-Exac_SFARI_Zhang
Caption: and 114 genes were found to be shared by all five shortlists (Fig 2, **S6 Table**)  Jvenn overlap data.This can be found in the supporting excel file.(XLSX)  Click here for additional data file
Genes (96): ACTN4, ADCY5, AHDC1, AMBRA1, AR, ARHGAP5, ATP1A1, BRAF, CADPS2, CARD11, CCT4, CDH11, CHD1, CHD2, CNOT3, COP1, CSNK1D, CTNNB1, CUL3, CYFIP1, DEPDC5, DGKZ, DHX30, DLG1, EEF1A2, EML1, ERG, ESR1, EXOC3, FBXO33, FER, GPC4, GRM4, GTF2I, HDAC6, HDLBP, ILF2, IQSEC2, KDM5C, LEO1, MAGED1, MAPK1, MBD1, MBD6, MCM6, MED12, MET, MNT, MYO9B, NAA15, NACC1, NCKAP1, OTUD7A, PER2, PHF8, PPP2R5D, PREX1, PRKDC, PRR12, PTCHD1, PTEN, PTPN11, RAD21, RLIM, RNPS1, RORA, RPS6KA3, SCN5A, SETDB1, SIK1, SIN3A, SLC25A14, SLC9A6, SMAD4, SMARCA4, SMC1A, SMC3, SMG6, SND1, SRCAP, SSRP1, STAG1, STAT1, TAF1, TBL1X, TCF20, THBS1, TRAF7, TSC2, TSN, UBE3C, XPO1, YWHAE, ZBTB16, ZC3H4, ZNF407

Column: pone.0242773.s025.xlsx-jvenn_overlap_data_S6-Exac_SFARI_Duda
Caption: and 114 genes were found to be shared by all five shortlists (Fig 2, **S6 Table**)  Jvenn overlap data.This can be found in the supporting excel file.(XLSX)  Click here for additional data file
Genes (10): HECTD4, JAKMIP1, MDGA2, NFIA, SETD5, SH3KBP1, ST7, TBL1XR1, UBE2H, UBE3A

Column: pone.0242773.s025.xlsx-jvenn_overlap_data_S6-Exac_Zhang_Duda
Caption: and 114 genes were found to be shared by all five shortlists (Fig 2, **S6 Table**)  Jvenn overlap data.This can be found in the supporting excel file.(XLSX)  Click here for additional data file
Genes (515): ABI2, ACAP2, ACTR2, ADCY9, ADGRB1, AEBP2, AFTPH, AHCTF1, AKAP10, AKAP8, AMMECR1L, ANKHD1-EIF4EBP3, ANKIB1, ANKRD12, ANKRD13B, ANKRD17, ANKRD28, ANKRD34A, AP1G1, AP2B1, AP4E1, APPBP2, ARFGEF1, ARGLU1, ARHGAP21, ARHGAP26, ARHGAP35, ARHGAP44, ARHGEF2, ARID4A, ARIH1, ARMC8, ASAP1, ASXL2, ATAD2B, ATF7IP, ATL1, ATOSA, ATP11B, ATP1B1, ATP2C1, ATP6V0A1, ATP9A, ATRN, ATXN2, ATXN7L3, B4GALNT4, BAZ2A, BCOR, BCR, BLTP3B, BMPR2, BOD1L1, BPTF, BRD1, BRPF1, BRSK1, BRWD1, CAMK1D, CAMSAP1, CAMTA2, CASKIN1, CBLL1, CCAR1, CCDC6, CCDC88A, CCNL1, CCNT1, CCNT2, CDC42BPA, CDC5L, CDK17, CDK19, CELF1, CELF5, CEP350, CERT1, CHD4, CHD6, CHD9, CHKA, CHM, CLASP2, CLTC, CNOT2, CNOT6L, CPE, CPEB3, CPSF6, CPSF7, CRAMP1, CREBRF, CRIM1, CRTC1, CSNK1A1, CSNK1G1, CSNK1G3, CSRNP2, CTDSPL2, CUL5, CYFIP2, CYRIB, DAAM1, DAB2IP, DCAF5, DDHD1, DDN, DDX42, DDX46, DDX5, DDX6, DENND5B, DGKD, DHX36, DIAPH2, DICER1, DIDO1, DIP2B, DLGAP4, DNAJB14, DNAJC13, DOCK7, DOP1A, DYRK2, ECPAS, EEA1, EHBP1, EIF3A, EIF4ENIF1, EIF4G3, EPB41L2, EVL, EXOC8, FAM135A, FAM168A, FAM193A, FBXL16, FBXL17, FBXL19, FBXL20, FBXO21, FBXO41, FBXW11, FCHO2, FCHSD2, FHIP1B, FHIP2A, FMNL2, FNBP1L, FNBP4, FNDC3A, FNIP1, FNIP2, FOXJ2, FOXJ3, FRMD5, FRYL, FUBP1, FUT8, GAPVD1, GIT2, GLG1, GLS, GON4L, GPATCH8, GRAMD4, GTF2A1, HECTD1, HELZ, HERC1, HIPK1, HIVEP1, HMG20A, HMGCR, HNRNPA3, HNRNPH1, HNRNPR, HNRNPUL2, HOOK3, HP1BP3, HYCC2, IBTK, ICE1, IDS, IGSF3, ING3, INO80D, INPP4A, INTS6L, IPO7, JADE1, JAZF1, KANSL1, KAT6B, KCNQ5, KCTD1, KDM2A, KDM2B, KDM3B, KDM5A, KDM7A, KHDRBS1, KHSRP, KIAA0232, KIAA1549, KIF2A, KLHL2, KLHL9, KPNA4, L3MBTL3, LARP4, LARP4B, LATS1, LEMD3, LIMCH1, LINGO1, LMTK2, LONRF1, LPGAT1, LRP12, LRP8, LRRTM1, LSM14B, LUC7L3, MACF1, MACO1, MAN1A2, MAP3K5, MAP4, MAPK6, MAPKBP1, MAPRE2, MARF1, MAST1, MATR3, MAU2, MBTD1, MCM3AP, MDN1, MED1, MEF2A, MEF2D, MEX3C, MGA, MICAL3, MIER3, MLLT10, MLXIP, MON2, MORC3, MSL1, MTF2, MTMR1, MTMR4, MYCBP2, MYO9A, NAA25, NAA30, NAPB, NCOA2, NCOA6, NCOA7, NCS1, NEMF, NFAT5, NGEF, NKTR, NPEPPS, NR2C2, NR2F2, NRIP1, NSD2, NSD3, NUCKS1, NUFIP2, NUP153, OSBPL8, OTUD4, PACSIN1, PAN3, PAPOLG, PARP6, PBRM1, PBX1, PCF11, PCGF3, PCNX1, PDS5A, PHACTR3, PHC3, PHF12, PHF20, PHF20L1, PHF21A, PHF6, PIAS1, PIAS2, PIK3CA, PIK3CB, PIK3R1, PIKFYVE, PLEKHA5, PLEKHM3, PLK2, PNISR, POU2F1, PPIG, PPP1R12A, PPP1R13B, PPP1R16B, PPP1R26, PPP2R2A, PPP2R5E, PPP4R2, PPP6R3, PRDM2, PRKAG2, PRKCG, PRPF38B, PRPF40A, PRRC2B, PUM1, PUM2, R3HDM2, RAB11FIP4, RAB3GAP2, RABGAP1, RALGAPA1, RANBP2, RAP1GAP2, RAPGEF2, RAPGEF6, RAPH1, RASGRF2, RBBP6, RBM25, RBM39, RBM4, RBM5, RBM6, RBMX, RC3H2, RCOR1, RELCH, REPS2, REV1, REV3L, RFX7, RGS7BP, RIC8B, RLF, RMND5A, RNF111, ROCK2, RPGR, RPRD2, RSBN1, RSF1, RSPRY1, RSRC2, RTF1, RUFY3, RUSC2, SBNO1, SCAF4, SCAF8, SCAI, SCYL2, SEC24B, SENP6, SENP7, SESTD1, SF1, SF3B1, SFPQ, SFSWAP, SGTB, SIPA1L2, SIPA1L3, SKI, SLC12A6, SLC38A1, SLC39A10, SLC4A7, SLTM, SMARCA1, SMARCAD1, SMARCC1, SMC5, SMCHD1, SMG1, SNX30, SOCS7, SON, SPATS2, SPECC1L, SPEN, SPRED1, SPTAN1, SPTBN1, SREBF2, SREK1, SRRM1, SSBP2, SSBP3, SSH2, STAU2, STK38L, STOX2, STRBP, STX1B, STYX, SUGP2, SUN1, SUZ12, SYNRG, TAB3, TAF2, TAF4, TAMALIN, TAOK1, TBC1D9, TCERG1, TENT4A, TENT4B, TESK1, THOC2, THRAP3, TIA1, TLK1, TMEM131, TNKS2, TNPO2, TNR, TNRC6A, TNRC6C, TOP2B, TP53BP1, TPP2, TRAPPC10, TRAPPC8, TRIM24, TRIM46, TRIM8, TRPC4, TRRAP, TSC22D1, TSHZ1, TTBK1, TTBK2, TTC17, TTC7B, TTL, TUT4, U2SURP, UBASH3B, UBE2K, UBE2O, UBN1, UBP1, UBQLN4, UBR2, UBR3, UBR4, UBXN7, UGCG, UHRF2, UNC5A, USF3, USP32, USP33, USP34, USP37, USP47, USP48, USP9X, VCPIP1, VPS13D, WASL, WDR44, WDR48, XIAP, XKR4, XPO7, XPR1, XRN1, YLPM1, YPEL2, YTHDC1, YWHAG, ZC2HC1A, ZC3H11A, ZC3H13, ZC3H14, ZC3H15, ZDHHC14, ZEB2, ZER1, ZFC3H1, ZFR, ZMIZ1, ZMIZ2, ZMYM2, ZMYM3, ZMYM4, ZMYND8, ZNF281, ZNF326, ZNF362, ZNF445, ZNF638, ZRANB1, ZYG11B, ZZEF1, ZZZ3
